Paper: PMC12003178 (part 1 of 2)
Source: Rummagene, which extracts columns of genes from supplementary tables. Genes are given as human symbols even where the study used another organism, and not in the table's order.

Column: 43587_2025_819_MOESM2_ESM.xlsx-Model_features_and_coefficients-Unnamed_1
Genes (677): IFT25 EEF1E1 TBPL1 ABCB7 NDFIP1 PSMA1 MTERF4 ATP6V1C1 TGIF1 AIMP2 DDX55 GLRX3 CHIC2 DUSP1 UBA3 SENP5 BTBD6 UBE2V2 TMEM33 TRAM1 ZNF146 BCDIN3D CASP3 C1D HAUS6 KCTD6 IL13RA1 NDUFAF4 TNPO1 SEC23B PDCD4 EXOSC6 RAN CCT5 TALDO1 NABP1 ZDHHC14 UPF1 TMEM127 FRAT2 PFDN2 DDX18 COPS5 SQLE WASHC4 CAV1 DDX1 PSMD14 PSMD11 CDC42SE2 PIGX NSL1 CLTA XRN1 IPO11 EED NUDT21 NME7 SSR1 ZMYND19 DLD SNAP23 MESD SF3B3 ARL6IP1 METAP2 CHTOP SFT2D1 GUF1 IFT38 CCDC47 CCDC28A S1PR1 BET1 RPL23A MRTO4 C4orf46 ACTR10 G3BP1 LGALS3 BTBD1 GPR65 RMND5A ZFP3 ATG5 BTF3L4 DIS3 PUM2 CTU2 NAB2 PSME3 LYPLA1 LSM5 DEGS1 PABPN1 HPRT1 RPL27A PNPT1 SMARCA5 UTP11 EPM2AIP1 MOB4 EIF6 NIFK GOLPH3L CAAP1 RAPGEF2 ZNF563 KLHDC4 PCID2 WDR6 MAP3K7 TMEM60 VPS29 PPP1R35 METTL14 EXOSC8 PNOC E2F3 GTF2IRD2B CNOT9 PEX11B ANKRD10 UBE2W MOSPD1 EVI2A SERP1 TFB2M TSG101 SOAT1 PSMD12 ZCCHC9 SF3A3 HMGCR CD47 NUP133 CDK17 C8orf33 PRDX1 DYNLT3 SKIL TM2D1 GOLT1B FCF1 PRMT5 STXBP3 SPART MTREX DCPH1 NKG7 PSMA5 DHX15 DFFA VPS50 CIRBP PPP6C NOP10 PCNA SKP1 SETX ZNF654 PPP2R3C LRRC75A UQCC4 ILK RPL17 PCBP1 GEMIN2 PPID PDS5B ZCCHC3 HSBP1 TTC9C LAPTM4A DYNC1I2 PER2 SLC35A1 XPOT EFR3A ZFP82 PDCD10 BID CAST TNFRSF10B IPO7 PDHA1 CMTM6 CAPZA1 MAT2B NAA50 BUB3 SCYL1 COMMD5 MEMO1 EIF4E2 GPBP1 ERLEC1 SEH1L SEC23IP EXOC5 TMEM219 GTPBP10 DCUN1D5 SRM SDCBP FBXL3 NIPSNAP2 ERAL1 HIF1A SPDL1 RANBP1 CARNMT1 PPP2R2A PSMG1 PTMA DCTN5 TRAPPC13 B3GALT6 COPS4 PSMA3 DCAF13 PTGES3 TOP2B STIP1 LSM6 GPATCH4 DKC1 POLR2I CENPS MARCKS ZNF670 NUBP1 VBP1 PLAGL1 TMEM123 ASNSD1 TCEA1 CSDE1 PSMG2 TRIM13 EIF3J SET ESD NUFIP1 NRBF2 SAMD9 PGRMC2 MIPEP DDX50 HNRNPF NCOA4 HNRNPK HNRNPM SNRPN FABP5 SEC16A TEX30 BRD3 RPL36A HACD3 FTO CSTF1 PSMC2 IFNGR1 RCHY1 DERL1 MED31 GRSF1 RNF25 ERP29 SDHD CAPZA2 ACTR6 TXNDC9 PA2G4 DCUN1D1 MANF ZNF770 STK26 RRAGA MOCS3 PSMD6 HAT1 XRCC5 NUDT4 ZNF426 PLRG1 LRRC41 SPTLC2 PSMA4 PGD TM9SF3 GDF11 MFAP1 ADNP NOAZFP TMEM120B PPP1CB TMEM161B ERAP1 TMEM11 EIF5A2 CCND3 COPS2 SON PRKAR1A GSPT1 AP1AR CNN3 RPLP2 MBNL2 FARSB ZMPSTE24 RCC1L STX3 TPCN2 RBM17 NSUN2 WDR36 VPS35 YIPF5 RIOK2 LBR SPPL2A PPP3CA MED28 CCDC82 CD46 CALM2 COA3 GAR1 HSP90AB1 ZNF549 CNOT11 UBE2B HMGCS1 TES NUDCD1 TRNT1 TRMT11 DYNC1LI1 UTP6 ADA DTWD1 EIF2S1 ZNF574 LINS1 RFK PAFAH1B2 SAR1A CDC42 GEMIN6 SHISAL2A ZNF281 EMC2 TMEM69 RPL10A VPS72 PSMB2 CRNKL1 ACTR2 CS CEBPZ SLC30A7 ZNF140 ALYREF RBBP9 NPTN DDX54 NUP188 DYNLL1 CTNNB1 EXO5 CISD2 SEC22B TIMM8B SLC61A1 METAP1 MED26 PPP2R5A MAP2K4 SLC25A6 HDAC2 MIEF1 FAM107B OSBPL8 TOMM7 TOR1AIP2 CLIC4 PSMC6 MCM7 PHAX RAD23B LRIF1 POP1 SPCS2 WAPL UBE2N CCT4 UNC50 ANKRD13C CBX6 CCAR2 UBE2A MDH1 RLF CDC123 TP53RK CD44 RABGGTB OCIAD1 GFM1 ZC3H4 PASK PCGF6 NUP37 NASP RAP1B TBL1XR1 RPS6KB2 NME6 RBX1 SUMO1 ZNF184 OSTC PYURF SUPT16H KPNA3 TMEM223 TANK STK17A ANXA5 TMTC3 ME2 EIF4E CCR7 CLDND1 SCYL2 SLC4A7 RIOK1 YIPF4 OGFR GPN3 MMADHC TMEM167A SRSF3 ARL1 TSC22D3 IFI16 VMA21 MAD2L1BP MACROD2 PLPBP DCAF10 REV3L ZNF680 ZFAND6 CPNE3 RIF1 ITCH LRRC40 LYSMD2 RNASET2 GPX1 NOP14 MCM3AP RLIG1 STX6 TTPAL IFIT5 GALNT1 CNOT10 DCUN1D4 RAP1A LAMTOR3 VDAC3 RPL22L1 POLR2D NDUFAB1 UFM1 SLC35A3 OXSM NUP155 ANXA7 SELENOT PDIA6 ACTL6A AHSA1 CLOCK GCLM EXOSC9 AASDHPPT GHITM EIF4G2 ETNK1 RPL13A PAN3 NCBP1 MED7 DR1 NR3C1 MPLKIP CYP2U1 STMN1 ERO1A RAB14 GPM6B ANKRD40 RGP1 URI1 NMI PGM2 BLOC1S6 EIF2S2 TIMM8A F8A1 MREG GLOD4 SYPL1 CGGBP1 RAB10 ATP6V1A TMA16 DUSP11 DNAJC3 TLE3 ENTPD7 SNRNP40 MORF4L1 COPS3 SNX16 ACTR3 TMCO1 VCP HSPH1 WDR3 TADA1 PDCL3 UTP18 USP14 CIPC CPOX ERH RBM45 DPF2 CNOT7 DNAJC21 TBC1D23 EPS15 ANAPC7 ZNF260 ERGIC2 VPS26A ARF4 ANKRD46 PPDPF ISOC1 PPP1R14B USPL1 FXR2 UBA2 SMU1 TM9SF2 MOSPD2 FEN1 FNTA CGAS P4HA1 LMNB1 GCA UBE2D1 RSL24D1 AQR PPAT ATF1 UMPS PSMB5 CD164 ZNF555 CCDC126 RPSA SBNO1 METTL1 ZBED5 COPB2 MAGOH FBXO48 LYRM9 CASP2 PAICS MED4 ELK4 NOP53 EXOSC3 NPAT MOB1A REXO2 NDUFV3 ZNF706 TIMM44 SRSF9 ORMDL2 TIFA TMEM50A PCMT1 DNAJA1 BASP1 HNRNPH2 FYTTD1 NUDT19 RC3H1 RBM12B MRFAP1L1 BMF HSPD1 FAF1 RNF2 TXNDC17 TSPYL1 MYCBP SNX6 C14orf119 VEZF1 THOC1 ZNF222 AFTPH CHAC2 CACYBP WDR12 DNTTIP1 CSF2RB RALA AAMP NIPSNAP3A GEMIN4 VAPA TRIM28 ZNF562 TLR6 NAA30 ZFP36L1 PYGO2 CDC37L1 YWHAG PAPOLA COPRS RIOX1 CTU1 ZSCAN32 CBX3 SRFBP1 ZNF22 DVL3 SAMSN1 FBXO45 ATP6AP2 SESN3 DNLZ CCL22 XRCC6 NDUFV2 IARS2 TMED4 TRUB2 GSKIP PSMD4 PRMT6 ALG2 NOC3L CETN3 TMEM38B SPOP PSMA7 PYCR1 TRMT1L ZNF253 SRRD

Column: 43587_2025_819_MOESM2_ESM.xlsx-Model_features_and_coefficients-Unnamed_2
Genes (800): IFIT5 CCDC82 CMTM6 COPB2 DDT NUP133 SESN3 LENG1 SAR1A PYGO2 FRAT2 SPPL2A SCYL2 PDCL3 PCID2 YWHAE VPS50 DCUN1D4 TMEM120B UTP6 NIPSNAP3A ZNF222 OCIAD1 UTP11 NDUFAF4 ZFP3 SLC35A1 KBTBD4 STIP1 CYP2U1 ILK ACTL6A RUFY1 PPP2R3C ATG5 SON NOP53 PRMT5 ZNF563 LSM14A VMA21 NDUFA6 TSC22D3 TOR1AIP2 GEMIN2 PRMT6 PANK4 DCUN1D1 PYURF ZC3H4 ATP6V1C1 DIS3 MOSPD1 IL13RA1 VCP MAT2B DFFA RBBP9 RRN3 ADI1 PPID NRBF2 NUDT21 NEDD8 XRCC5 KPNA3 DCAF13 TLR6 PAN3 MPLKIP MED28 VPS29 NPTN EPHB6 HLA-DMA TMEM167A AQR DNAJC21 TOMM7 TM2D1 GCA TMEM33 LAPTM4A PRDX1 PSMG1 HLA-F XRN1 CALM2 ATP6AP2 TRIM27 NUP188 ERO1A SMARCA5 MOB4 PHAX EXOSC6 LRRC75A EEF1E1 DTWD1 ARL6IP1 SYPL1 FCF1 TCEA1 SPCS2 SLC61A1 MAGOH UMPS TBL1XR1 NCBP1 PSME1 TMTC3 ZNF140 HLA-DRA PPP3CA MICA ACTR3 MORF4L1 POLR2D RPL10A VPS35 DDX18 CCT4 LSM2 PSMC6 CEBPZ FRG1 ZMYND19 NOC3L MIF SF3A3 GFM1 FEN1 PPP6C RPSA ANKRD13C LSM5 DR1 MDH1 TXNDC17 ANXA5 PSME2 SQLE CHIC2 HSPH1 LDHA CDC123 VEZF1 NELFE ANAPC7 BMF METTL14 S1PR1 NIFK NIPSNAP2 EXOSC9 LRIF1 DHX36 RAP1B ACTN4 SDHD NUDT19 VDAC3 CCR7 CARNMT1 DDX55 LBR MMADHC ERLEC1 SCYL1 B3GALT6 GLRX3 ZCCHC3 POLR2I B2M LAMTOR3 MIPEP ERH IPO11 KIAA1143 ATP6V1A TM9SF3 PPP2R5A TRMT11 KLHDC4 COPS4 MANF SRM P4HA1 ERAL1 TRNT1 GPSM3 C14orf119 GPATCH4 AK6 ZNF184 EEF1D BET1 TRIM28 PSMB9 NUBP1 SNRPN DNTTIP1 STMN1 DCAF10 CRNKL1 STX3 TIMM44 CLDND1 XPOT CHORDC1 HLA-DPB1 LGALS3 ZNF253 SKP1 CHTOP RPLP2 DUSP1 GTF2IRD2B POLR3E TAPBP EPM2AIP1 SNX6 ORMDL2 TMEM256 SPDL1 TMCO1 CACYBP CS TES SEC23B PSMB3 USP14 TIMM8B NUP155 FLII AP1AR TTPAL HSPD1 KANSL1 SEC22B ZNF430 EIF5A2 FBXL3 TIFA PFDN2 OXSM CD164 TALDO1 GART ANXA7 MREG PCNA ZNF654 CIPC ALYREF CSF2RB PDS5B METAP2 PSMA1 SLC43A2 CCDC47 VPS72 FBXO48 ZBED5 TSPYL1 BTBD1 NPAT CSTF1 NUDCD1 AIMP2 UNC50 ZNHIT3 HLA-A ASNSD1 SUMO1 PSMD14 OSBPL8 MFAP1 PABPN1 EEF1B2 STX6 SBNO1 MAD2L1BP CBX6 SOAT1 IFNGR2 STK17A PSMC2 GALNT1 HMGCS1 MYCBP RAB10 HNRNPR PTMA ZNF260 CASP3 ERAP1 CNOT10 SEC23IP IBTK EIF3K PPAT BASP1 UBE2W SAMD9 UBE2D1 CIRBP HLA-C DDX1 ZNF706 MOCS3 CLIC1 NME7 WDR12 VAPA PSMA3 TEX30 RPL22L1 PSMG2 SAMSN1 UBE2V2 CDC42SE2 METTL1 DKC1 PPP1R11 UBA2 UBA3 ZFP82 TMEM69 WAPL BTF3L4 HLA-B MTCH2 HLA-DQB1 DHX15 RLIG1 EIF2S1 TFPT CAPZA1 DCTN5 CBX3 RCC1L BRD2 MTREX IFI16 LYPLA1 MAP3K14 ERGIC2 OGFR TNFRSF10B C1GALT1C1 RBM12B WDR3 GCLM ZFAND6 CCDC28A TMEM50A CCT5 SERP1 GLOD4 PSMD11 SETX TAF15 RPS6KB2 CLOCK CHAC2 DCUN1D5 CCL22 PDCD4 GRSF1 PEX11B NDUFV2 UFM1 NAPEPLD ACTR10 FYTTD1 URI1 TRUB2 UQCC4 SKIL EIF4E PSMC4 IARS2 PSMD4 SF3B3 SDCBP TUBB LINS1 CDK17 RCC2 ELK4 PAICS TRMT1L CGAS SLC35A3 CSDE1 PPP1R18 HAUS6 EIF6 TMEM223 BLOC1S6 CD44 PDHA1 DCPH1 SSR1 PPP1R14B FABP5 SEC16A FBXO45 RCHY1 MRFAP1L1 PNPT1 CD46 PAPOLA PGD TPCN2 RNASET2 PUM2 DLD IFNGR1 HSP90AB1 YIPF5 EIF5A LRRC40 TMEM161B REV3L GPN3 AAMP SSBP1 FAF1 HNRNPL PDCD10 CAST TSG101 TMEM123 TANK FNTA GTF2H2 TM9SF2 ZCCHC9 SRSF3 GHITM COPS3 HPRT1 HIF1A RPL13A PAFAH1B2 HNRNPF RAB14 RAP1A HAT1 IFT38 RBM45 MOB1A ALG2 CENPS YWHAG METAP1 TAF9 RAN UBE2A MED7 CGGBP1 CNOT7 TINF2 PPP1R35 SENP5 SNAP23 CD47 BRD3 SET EXOC5 ZNF770 NMI CPOX GDF11 ADNP NKG7 CISD2 CSNK2B GEMIN4 HNRNPH2 ZYX DDX24 NOAZFP PSMB2 DDX50 SDCCAG8 PPP2R2A ID3 RANBP1 NDUFA3 WDR46 CNN3 HMOX2 SRRD DNAJA1 PNOC NOP10 SELENOT NASP PTGES3 MRTO4 WASHC4 RNF2 COA3 PIGX GUF1 UBE2B CTSB HLA-DQA1 SLC4A7 TMEM127 PSMD6 UBE2N ENTPD7 TIMM8A AASDHPPT SHISAL2A ZNF670 SRFBP1 GSKIP DYNLT3 RRAGA IFT25 PSMD12 RNF25 CDC37L1 EXOSC8 FAM107B CLIC4 NAB2 DNLZ NSUN2 RAPGEF2 TFB2M FTO MCM3AP GOLPH3L PSMB8 CETN3 ZNF549 BTBD6 RPL23A MED26 NUFIP1 CAAP1 PCMT1 EPS15 RNF187 PCBP1 PLRG1 ZNF555 MIEF1 E2F3 MBNL2 CTU2 RBM17 EIF3J C8orf33 MED16 PYCR1 ZNF146 CCDC126 NR3C1 ACTR2 RC3H1 PSME3 C1D CLN8 YIPF4 DCAF11 PGRMC2 LSP1 EXOSC3 NUP37 ACTR6 ISOC1 EVI2A BCDIN3D DERL1 EFR3A ZNF574 EIF4G2 ADA TOP2B NAA30 SQSTM1 NABP1 EXO5 TMEM50B TAP1 DEGS1 PLAGL1 GPR65 TRIM13 AHSA1 COPRS CCND3 TMEM11 HSF1 GOLT1B MEMO1 TXNDC9 PLPBP DYNC1I2 GAR1 PASK CNOT11 ZSCAN32 RGP1 IPO7 HDAC2 SPTLC2 NUDT4 NSL1 RIOK2 TADA1 LSM6 ZNF426 RPL36A RBX1 DNAJC3 METTL9 ARF4 NDUFV3 GSDMD EED SPART PFDN6 GPI CCAR2 RNH1 TLE3 TP53RK GTPBP10 BCAP29 RPL17 G3BP1 NAA50 BUB3 PSMA5 TMEM60 IRF7 HNRNPK DYNC1LI1 RIOK1 USPL1 MCM7 TSEN34 SMARCB1 GPM6B RIF1 SUPT16H PCGF6 ARMC10 MARF1 CAPZA2 INPP5D MACROD2 REXO2 COMMD5 CDK7 SFT2D1 FARSB EIF2S2 WDR6 ATP5IF1 ANKRD40 STXBP3 NME6 TMED4 FBL ERP29 PPDPF PSMA4 MTERF4 XRCC6 WDR36 PA2G4 EMC2 GEMIN6 HNRNPM OSTC PRKAR1A COPS5 ETNK1 LMNB1 ZFP36L1 TBPL1 ZNF680 CNOT9 GPX1 HSBP1 PGM2 MAP2K4 DDX54 STK26 RSL24D1 EIF4E2 TTC9C SNX16 C4orf46 MED31 ZNF562 RMND5A LYSMD2 CDC42 CAV1 KCTD6 SLC25A26 LYRM9 PPP1CB VPS28 TMEM219 AFTPH ITCH UPF1 DPF2 SMU1 COPS2 PDIA6 NCOA4 DYNLL1 DDX52 CASP2 GTF2H1 PER2 CTNNB1 ZNF22 TMA16 GPBP1 MOSPD2 ZDHHC14 SURF6 MED4 SMDT1 MARCKS TMEM38B VBP1 SPOP TNPO1 ZMPSTE24 ECH1 VPS26A BID LRRC41 RIOX1 TRAPPC13 RABGGTB HLA-DRB1 ESD HMGCR ANKRD10 TGIF1 SLC30A7 PSMA7 CNOT3 FXR2 NOP14 THOC1 POP1 GSPT1 UTP18 ANKRD46 DVL3 RAD23B RFK DUSP11 NDUFAB1 RALA SEH1L SLC25A6 NDUFS1 RLF ARL1 CTU1 HACD3 RPL27A PPFIA1 MAP3K7 ABCB7 HNRNPH1 TIMM22 B3GALT4 MESD PSMB5 CPNE3 ATF1 NDFIP1 TRAM1 ME2 HLA-DPA1 SNRNP40 TBC1D23 SRSF9 F8A1 ABCF1 ZNF281 CLTA

Column: 43587_2025_819_MOESM2_ESM.xlsx-Model_features_and_coefficients-Unnamed_5
Genes (490): RBM12B ZNF654 RGP1 ARF4 MEMO1 MED31 SAMTOR ITGB2 JKAMP CCNG2 ARPC4 RPL3 COXFA4 RPL35 FCGR3A RPL37 DRC2 TMEM167A MRPL10 ICE2 C11orf21 LGALS1 GPM6B CLIC3 ACTR3 CCDC174 POGLUT1 ERGIC2 TMEM123 CMC2 CHIC2 B4GALT1 RPS12 NUP37 RPL23A RHOC PRKCB ASF1A TMEM245 ZC3H4 RNF2 ATF1 ANP32E BKGD KIAA0513 NME7 RPL36AL TMEM33 ZNF562 SMARCAD1 THAP5 RPL28 MAST3 TBC1D23 PRSS23 PTBP2 CCND3 CDC42SE2 GEMIN5 EPHA4 MAP2K1 CD37 CRIPT RPL18A PSMC6 ZNF189 URI1 ARPC1B B3GALT6 RPL27A GCHFR MAT2B TMEM219 MORF4L2 PTRHD1 RGCC SNRPE ICAM3 TMEM168 CD96 CTNNB1 RPL13A DHRS3 RPL19 TMEM223 CPNE7 TNPO1 ZNF260 SERGEF DCLRE1A DOCK7 RSRP1 MAP2K4 FEM1C IGFBP7 ENPP4 RPL38 STX8 RPLP2 SAMD9 SRM RMI1 PCID2 ZNF468 DOK2 TSPAN32 CPOX UMPS B4GALT6 TRNT1 PRPF38B STK26 SIGIRR MROH1 CDC42SE1 RPL7 RPS3A ARID2 ARL6IP4 EIF4E PTGDS RPL24 PPP1R2 HIF1A PDCD4 MMP23B CFL1 TLK1 TSC22D3 BRD3 NHLRC2 IDH2 LMO7 MSL3 PPWD1 HOPX ATG2A TMEM60 CCL2 C12orf75 CRELD2 CDC42EP3 LMOD3 RGS9 RANBP9 RAPGEF6 CD320 LYRM7 OTUD7A IP6K2 ANKRD35 RBM41 VSIR FAM76A GTF3A NUDT4 COX6C POLI S100A6 FYTTD1 CASP1 SCML1 LRPPRC PPDPF STX6 CCDC117 LBR HDDC2 GPBP1 MYO1G RPS11 FGFBP2 TOMM7 NOP10 PDCL C1orf56 RPL6 MRPL55 GZMH TMEM38B MRPL9 ASPSCR1 S100A4 ANKRD46 TOR1AIP1 CYTH4 RPL29 FHOD1 TRMT6 RBBP5 ZNF426 BRD8 RPL37A RPL8 CEP162 SNRPD2 HDAC10 CNOT9 ID2 RPL27 SCOC AP4E1 RNF6 EPM2AIP1 TOMM34 MED20 LRP10 NFXL1 MAP2K2 MRFAP1L1 PSMD10 TNFSF11 ABHD14A TTC33 SKIL SCYL2 TEX264 DUSP10 NEK7 TNRC18 NAB1 TES ADAM10 CDC42 STARD3NL PHPT1 NUMB TRIM21 PPP1R14B CLCN3 EXOC5 ZNF302 SLC1A7 IKZF2 B3GNT2 PDLIM1 CMC4 MTMR6 RREB1 MPZL3 IL12RB2 METTL2B CALM2 CXCR3 GSTK1 RPS19BP1 PPP3CA GKAP1 ME2 SUSD3 MRPL33 PTPN18 UBE2D1 CALM3 CD52 SSBP4 TUBE1 TTPAL FBXO48 ANAPC4 TSPO THBS1 NPTN SS18 CPQ RPS16 TMEM69 ATP6V0E2 KLRD1 TRIM13 CD82 RINT1 ZNF585B AVL9 WASHC4 PIK3CG CCDC66 MBNL1 C6orf62 SOAT1 TM9SF3 GPR68 MRPS17 CHLSN DNAJA2 FNIP2 XPOT FKBP11 SPON2 CDKN2A CUL4B SMIM15 PHF23 MYO1F SH3BGRL PAPOLG ZBED5 ASCL2 COPB1 EIF4A3 CAB39 FBXO44 NKG7 SLC7A6 NDUFB7 HMGB2 RPL10A ZNF740 DBT LRRC40 TSPYL1 CTU1 IFT38 FBXO34 AGFG1 RPS13 TWSG1 RPL18 VPS26A MRPL54 RPS5 IRF2 ERP29 TDP2 DCUN1D4 GPR174 KLHL6 EIF3J UBE2W C2orf68 PLGRKT TTC9C NFYB MRPS15 RPL31 RPS23 MED7 NME2 ZFAND6 SEC22B TNFSF14 NAA30 DNPH1 RPS4X ELOB XPO5 PPP3R1 NR3C1 TRAPPC8 UTP11 MYC FANCF NF1 RPL4 SIRT1 RPL36A EIF1 S1PR1 SKP1 STK17B JAML SH2D1A TBL1XR1 SKAP1 KPNA3 NOP53 MRPS7 C9orf72 TLE3 ABI1 ZNF559 DNAH14 CD58 ACTR6 RPL23 CNIH4 PPP1CB SAR1A TPM1 DCUN1D1 BIN2 BCDIN3D LPXN RPL22L1 CENPX ZNF552 NPEPPS EIF4EBP1 MOB1A SMURF2 LDLRAD4 CIRBP PDS5B SOX4 GFOD2 FOXP1 CREB1 C16orf54 ABHD14B TRIM52 CNIH1 SRGAP3 ACADM MORC3 LONP2 BLOC1S1 RPL22 TMEM64 CAPZA2 TTC16 E2F3 DNTTIP1 ZCCHC9 RPS6KB2 PGBD2 TRAPPC2B MYLIP ETNK1 LAMTOR3 PFDN5 CDKN2D CST7 SNRPN NME8 FKBP8 CD164 ADO ZDHHC5 RPSA YIPF4 EIF2S2 TSEN54 PHF13 ARRDC3 EXOSC6 GIMAP6 MAD2L2 PTPRE IPO7 STRN3 RPL30 GZMB MRPS24 RPS7 RNF139 STK17A RPS2 THAP3 EIF4G2 RPLP0 MFAP1 CMTM6 HAT1 MCUB SAMD3 PAFAH1B2 DAAM1 IFITM1 PPP1R35 HDAC2 SNRPC SENP5 TRAM1 PRKAR1A INSIG2 ZNF384 HMGCR F8A1 PTMA MRPL30 SMARCA5 CHERP HIGD2A RRM2B PTGER2 GCNT1 CD46 LTBP4 FCRL6 CAPZA1 HCST RPL9 UNC50 KNL1 WDR6 RPL26 CLDND1 ZMYND11 IFI16 DENND5A

Column: 43587_2025_819_MOESM2_ESM.xlsx-Model_features_and_coefficients-Unnamed_6
Genes (558): CDC42 HAT1 CAPZA1 RUFY1 SKIL IP6K2 RPS2 PRKAR1A CALM3 HNRNPH1 TWSG1 PFDN5 AP4E1 CUL4B NAB1 CLIC3 ASCL2 TSPYL1 MRPS17 SLC7A6 MYC MRPL30 TRMT6 CD37 ADAM10 RPS16 S100A4 PAFAH1B2 CD320 LMO7 RPL26 STK17B PAPOLG GZMB HIGD2A RRM2B NFYB ME2 VPS28 RASSF7 TNPO1 ANKRD46 DDX52 EIF4EBP1 TUBB HDAC10 TBCD RPL37A NHLRC2 PHF13 ANP32E ACTR6 RGCC CMC2 GTF3A STK17A ACTR3 PPP3CA MCUB KIAA0513 FBXO34 ANKRD35 ZFAND6 UMPS TNFSF14 TOMM34 SNRPE RHOC NDUFB7 B3GNT2 PLGRKT MAP2K4 CCL5 SCOC EIF2S2 LAMTOR3 CPQ RPLP2 CTU1 TRAPPC8 GEMIN5 RPL18A ATP5IF1 ITGB2 RPL6 PPWD1 PTRHD1 PSMC6 BKGD C12orf75 SIRT1 MRPL10 CMC4 CCNG2 MRPL33 PPP1R35 MPZL3 NUP37 MORF4L2 MRPS24 METTL2B RPS7 MMP23B TMEM223 TES EXOC5 PPP1R18 ID2 IDH2 NOP10 DOK2 MIF CAB39 SAMD3 DBT MRFAP1L1 TLE3 MT-ND1 ASF1A B3GALT6 MT-ND2 ZNF654 NEDD8 RMI1 HIF1A COX6C BRD8 ZNF552 ZNF260 PPP3R1 BRD3 ZNF559 RPSA GCHFR PRPF38B THAP5 DHRS3 EXOSC6 RPS3A ADI1 PDS5B CCDC66 ERP29 TRIM52 ZNF562 COXFA4 SLC1A7 ARPC4 DDX24 CPOX PRSS23 ARHGEF26 MSL3 SAMTOR CUTA CWC25 DDAH2 DUSP10 ECH1 FYTTD1 TSEN34 CCDC174 RBM12B PPP1R14B DOCK7 TMEM33 SCML1 GIMAP6 RPL36AL SNRPD2 DTX2 FBXO48 SUSD3 C1orf56 ZC3H4 FCGR3A RPL27 PGBD2 TSEN54 RPL22L1 XPO5 LGALS1 CEP162 FANCF SMIM15 NPTN ICE2 ZNF189 RBBP5 PTPRE EIF4E GZMH RPL38 SERGEF STX8 TRIM21 DCUN1D4 CHMP4A TRAM1 BLOC1S1 SSBP4 FBXO44 VSIR CXCR3 SH2D1A SKP1 PTBP2 PPDPF TNRC18 MAST3 C16orf54 PSMD10 WDR6 PFDN6 MYO1F AGFG1 PIK3CG YIPF4 NME7 NUDT4 NME8 S1PR1 HLA-C EIF4A3 EIF1 TRNT1 TTC9C ATP6V0E2 NFXL1 CD46 PSMB8 HLA-A RPS19BP1 GPM6B CTSO CD82 RPL23 CNOT9 E2F3 CD96 PSMB1 ADO C2orf68 SNRPN RBM41 TMEM69 NDUFA3 UTP11 ATF6B SOAT1 GKAP1 SAR1A KIAA1143 TM9SF3 STRN3 TPM1 GPBP1 PDCL ZBED5 LRPPRC FEM1C ARF4 MTMR6 HBP1 CHLSN NF1 IFITM1 ASPSCR1 RANBP9 EPHA4 ABHD14A INSIG2 IFT38 GCNT1 MOB1A RPL10A F8A1 LTBP4 CNIH1 SNRPC RPL4 NOP53 ICAM3 CLIC1 PDLIM1 DCUN1D1 RPL31 MBNL1 CHIC2 SURF2 NEK7 RNF187 RPS5 DNAH14 ELOB CMTM6 FCRL6 B4GALT6 CST7 UNC50 BCAP29 IKZF2 PCID2 PHPT1 KNL1 ZNF468 RNF139 HMGB2 NDUFA6 CAPZA2 PSME1 RPL23A TEX264 LDLRAD4 KLHL6 C11orf21 MRPL55 LBR SSBP1 ZCCHC9 RPS6KB2 MT-ND5 EIF4G2 ABI1 MFAP1 RPS12 SMURF2 GON7 CD58 SENP5 SRM UBE2W SH3BGRL CDKN2D NUMB RPS23 SAMD9 NME2 TSPAN32 UBE2D1 TMEM219 LMOD3 CALM2 AVL9 KPNA3 CIRBP PTEN CLDND1 STX6 MRPL9 CCL2 JAML GPR174 TTPAL PRKCB RPL7 EHMT2 TMEM256 CFL1 RPL22 DRC2 CREB1 CTNNB1 WASHC4 SMARCA5 TBL1XR1 RPL8 ARPC1B DECR2 GPR68 HLA-F HNRNPR CD52 CRELD2 MYO1G CHERP AATF CABIN1 FGFBP2 RPL35 SMARCAD1 SKAP1 TMEM38B RGS9 CCND3 TMEM167A PTGDS SIGIRR TUBE1 IPO7 CENPX CDC42SE2 RPL36A PDCD4 CCDC117 HCST B2M RPS4X XPOT FKBP8 HOPX EEF1D RREB1 ETNK1 PTPRC CLCN3 HSPA1A RPL27A ACADM MED20 CNIH4 FKBP11 MAD2L2 URI1 MRPL54 TOR1AIP1 ZMYND11 TMEM123 NPEPPS MRPS7 MAT2B PTGER2 CD164 DNTTIP1 GFOD2 BIN2 RPL30 JKAMP PHF23 TBC1D23 SRGAP3 IL12RB2 ARID2 MED31 C6orf62 ZNF426 ABHD14B TSPO DNAJA2 RPL28 HDAC2 NELFE NKG7 LSM14A HMGCR RPL18 STK26 POLI IGFBP7 DAAM1 PTPN18 RPL19 PTMA CDC42EP3 SPON2 ENPP4 ARRDC3 NAA30 CDC42SE1 TMEM245 TMEM60 FNIP2 RPLP0 LONP2 CDKN2A LYRM7 DCLRE1A COPB1 RSRP1 SCYL2 GSTK1 TTC33 TDP2 RPL13A THAP3 MED7 NTAN1 CASP1 RPL37 RINT1 ZNF302 ATG2A UBL7 C9orf72 TSC22D3 MYLIP SOX4 PPP1CB PPP1R2 FRG1 S100A6 MAP2K2 TMEM168 FHOD1 ZNF740 NR3C1 ZNF585B ARL6IP4 TLK1 TRAPPC4 VPS26A BCDIN3D RPS11 RPL24 YWHAE ERGIC2 TRAPPC2B TMEM14C CTSB OTUD7A LRP10 RPL9 LPXN RGP1 HDDC2 FLOT1 TMEM64 ZDHHC5 ATF1 RNF6 MROH1 TOMM7 RPS13 POGLUT1 ZNF384 IRF2 FOXP1 DNPH1 LRRC40 SEC22B RAPGEF6 TTC16 MAP2K1 TRIM13 ZNF780A CPNE7 CYTH4 IFI16 MORC3 CRIPT TNFSF11 HLA-B RPL29 STARD3NL RNF2 B4GALT1 EPM2AIP1 DENND5A THBS1 SS18 EIF3J MEMO1 RPL3 KLRD1 FAM76A LY6E ANAPC4 MRPS15

Column: 43587_2025_819_MOESM2_ESM.xlsx-Model_features_and_coefficients-Unnamed_9
Genes (559): TUBA1A VIM RAPGEF1 MSC SGTB RPS3A NR4A2 ZDHHC5 RPL36AL KLF2 RPL27A LIMD2 RPS16 RPS4X LHFPL2 RNF24 ABCG1 DSE SLC25A6 ETF1 KIFC3 TNFRSF1B SAMSN1 RPL24 CALHM6 BASP1 CAPZA2 HMGA1 VMP1 AQP9 GRB2 SLC7A11 RPL4 COPB2 GK SLC6A6 C6orf62 SRGN SMG1 SERPINB6 FAU TMBIM6 SKIL ABCA1 EMILIN2 CD52 TAX1BP1 SPAG9 DYNLL1 KMO RPS28 RPS27A RPL26 DNAJC3 PMEPA1 SLC3A2 TOMM7 PDCD6IP MRPL51 NRIP3 TLR4 RPL37 CCR1 SEC22B TKT VSIR SNRPC ANKRD12 ID2 RPS29 AHR RPL10 RPL11 GNA15 IFI30 ATP1B3 EMP3 RPL12 NCOA4 SGMS1 UBE2A PLIN2 CALML4 TMSB10 RGL1 SNRPD2 IL4I1 PSMD11 CTSZ ARPC5 ANXA1 RPS14 RPS6 RPL29 CYP1B1 NFKB2 RPL27 CHIC2 RPLP1 ARL4C TXNRD1 RPL17 ACTR3 CALR RHEB NFAT5 IL1A RTN4 UBE2Z GPR68 LPXN PURB SPSB1 YWHAZ SPHK1 SEMA6B SH3BGRL3 PID1 ATP6V1B2 PABPN1 PRDM1 EP300 ATF5 KCNJ15 NR4A3 LEMD3 SLIRP AGO2 RAB7A QSOX1 SDCBP CD226 EFR3A RBM47 REX1BD RPL39 BRI3 SMARCA5 ELL2 MAP3K20 PPP4R3B MTHFD2 TANK VAMP5 RPS19 DUSP1 RPS27 HMGN2 SNRPE EEF1G UBA52 PSMA3 SAV1 RALA TM9SF3 NINJ1 NOTCH2 HIVEP1 TPRA1 STAG2 TNS1 CTSL RPL41 CTNND1 COXFA4L3 EPB41L3 NAAA FTH1 RAB10 PEA15 TAOK1 ERBIN VRK2 AKAP13 SRP72 FAM107B EIF3E CD58 CXCL3 ACTN1 OAZ1 TMEM158 HAVCR2 ACTR2 HRH2 SERPINB1 RPS26 SSH1 DOCK10 TDP2 PTMA CCDC85B TSC22D3 ATP6V1C1 TMSB4X LRPAP1 ARL8B RPS7 FBXO30 CDA MPP1 CD63 COTL1 RPL35A EEPD1 NPC1 COPA ATP6V0B HERPUD1 ARHGDIB COX6C NRIP1 ANXA5 DDX60L ARL6IP1 OLR1 ARF4 ASPH SLC16A3 LIMS1 DHRS9 NOP53 TPM4 JUN MSANTD3 ITGAV RPL32 RHOB NACA ELOC JAKMIP2 ZFP36L2 RIT1 CLTC DMXL2 RPL8 ATP6V1A GAPT CPPED1 UCP2 PLEC ITGB2 UBE2K S100A11 FOS CORO1C SLC44A1 CD48 QKI SPCS3 THBD CSDE1 GCLM RPL18 SQOR TMED5 HMGB2 RPL13 RPS2 RAD21 GPX4 BZW1 C19orf38 TMEM160 VPS26A UQCRB CCL2 TFEC AK4 FERMT3 MRPL55 ETV6 CD302 PKM RPL5 TNFRSF1A RPLP2 HNRNPH2 CD109 CLDND1 MRPL33 MAFB RGS19 CALM2 ACSL4 EHD4 MGST1 NAA50 CDC42EP2 LMNA PHLDA1 TIMP1 CARD16 NFKB1 EIF4A1 GSTO1 IFITM3 RPL10A VCP HIF1A PYCARD MECP2 SERP1 C1orf162 DYNLT1 S100A4 RPS13 RPSA RPS12 SLC25A37 CD37 TET2 SPPL2A G3BP1 NHP2 UBE2M CYLD PITPNA RPS27L CGAS ZNFX1 VEGFA DAB2 ZNF207 RPL7 IL6R IFNAR1 RPL23A CXCL11 DOT1L MRPL54 CEP350 PCBP1 ADAM8 RAB1A PPIF RAB31 MAP7D1 RPL37A ZNF267 RPS3 RPS21 HSPA5 EIF4G2 CDKN1A ANXA2 JARID2 RBPJ RGS2 ICAM1 PIK3R5 MRPS6 KANSL3 MS4A6A RPS8 IFITM1 MN1 GNB1 RPS24 EMP1 GNA13 TXNIP RPL30 IRGQ MED13 PRDX1 GNG2 SLC23A2 MMP14 DRAM1 SNRPD3 TNFAIP6 RPS10 RNF19B DNAJB6 LACTB RPL21 SP3 BACH1 RPLP0 STX4 ZFYVE16 UPP1 LACC1 MKLN1 DNAJA1 CD44 STAT1 GPX1 CDK14 CORO1A RPL31 DPH3 ATXN1 RPL36 CEBPD FPR3 NDUFB1 DTX3L WAPL ATP5F1D PPP1CB MRPS21 YWHAG FNDC3B VAMP8 SOCS6 ENG CDKN2D ITGA5 SYNJ2 RPL23 PDLIM7 TMEM123 WTAP TRAF1 N4BP1 P2RX4 ERP29 PFKFB3 CD274 GSTK1 ZMIZ1 RASGRP2 ADAM19 FNIP2 MRPS24 STK24 HK2 RPS20 EREG S100A10 TNFAIP8 TRIM56 DUSP6 RPL22 OXSR1 CTNNB1 CPEB4 ALCAM RAC1 MAFG ITGB1 ORAI2 CD300E CD93 NFE2L2 RPL19 PRAM1 USP8 SRP19 RPL22L1 CSTA ATP6V1F HNRNPK SNRPG APLP2 XRN1 RPL34 PNP CCND3 UBE2B CAPZA1 RPL18A SCYL2 PTPN12 UQCR11 RAB8B TANC2 CST3 ATP5MC2 HIPK2 SIRPB1 RPS23 ARPC2 MDM2 RPL14 RPS5 IRAK2 CTSS SFPQ CD81 GNA12 PPDPF IPO7 RPL36A C1orf122 ARPC4 RPL15 NPTN MALT1 TAGLN2 GBP2 SOD2 SGK3 GPBAR1 ARPC1B KANK1 ARPC3 JUNB PICALM RPL9 RB1CC1 FLNA FOSB MCL1 ADISSP IFITM2 TUBA1C JAML CFLAR THBS1 MNDA RAB5A RACK1 TRAPPC5 PABPC1 ZNRF2 NSMAF CD300A ADA SDC4 RPS11 RPL6 NLRP1 BLOC1S2 LRRC8C PTPRE MARCKSL1 GEM TSPO RPL38 CD55 ANPEP RNASET2 COX7C COPB1 RPS19BP1 PLEKHB2 HCST TMC6 B3GNT5 EIF3J ERC1 TXN CCL7 GMFG PLEKHO2 PRDX5 SYTL1 KLF4 HOOK3 PDE4DIP FCN1 ABI1 EVA1B PLA2G7 RPL35 SLC11A2
